Paper: PMC11321383 (part 3 of 3)
Source: Rummagene, which extracts columns of genes from supplementary tables. Genes are given as human symbols even where the study used another organism, and not in the table's order.

Column: mmc2.xlsx-Sheet_2_24-h_exposure_to_A20-symbol
Genes (2428): EMD CFL1 SH3KBP1 NME4 INTS2 SAMD10 WWC2 KCNQ4 FAM43A EPPK1 TRIO MGP MEAK7 MSH2 FAM167A TSEN2 CRYAB LYPD6B C5AR1 RGS7 PLPP1 GIPC1 RPS6KA5 HES4 GCNT4 METTL2B SPSB1 EED RPS21 GPATCH11 KANSL1L KCNN4 TAS2R4 EXTL1 SGMS1 HRCT1 ANKAR FDFT1 GNG7 WNT6 RPL9 TAS2R3 TTLL3 SLC25A3 MSRA SHANK2 TAGLN KCTD1 FZD2 MBD4 DDAH2 RPL15 ITGA2 CCDC74A CCDC88A PSMB7 CCN5 RHOBTB3 CEP83 PLPPR2 PSKH1 KLHDC2 HDAC9 CDC50B SPATS2L COL3A1 ZNF85 ID4 SCO2 BLM RPAP2 RNF122 SATB2 ADRB2 MAGED1 SF3B5 NRBP1 NAGLU EIPR1 SKIC8 PKIA ANKRD24 SDHB ZDHHC23 LGALS3BP CYGB CCR10 UGP2 IRS1 NRCAM TOMM20 RFLNB BMP2 NT5E SLC44A1 GABARAP STRADA PSMD8 KRT9 HIP1 POTEE EFNB1 PPP1R11 CHMP4B PEPD ZNF354C ITGBL1 ZNF385B DNMT1 FOXO3 ZMIZ1 UBL7 ENTPD1 PJA1 ZHX2 TRIP6 POLDIP2 CPT1A ADAM19 PDLIM1 FBLN1 CCDC126 HUNK BSN PPP1R2 ACIN1 CCNG1 SLF2 SLC25A27 NAP1L2 SYDE2 BRD4 CRY1 PGBD1 RPS14 NUSAP1 POLR2C ZNF630 GABBR1 LRRC34 RIN1 CDKN2B ZNF141 C6orf132 CYP4V2 FTL OSGIN1 SLC7A11 SORT1 SGPL1 TUBB6 ETHE1 ERBB3 TP53I11 RNF208 ZDHHC7 CEP57L1 KLHL3 SYNE3 CD7 RAB33A EGLN2 SELENOP CAPZB DDX19B CDV3 POLR2E DYRK1B RPL10 CASZ1 MMAB PARP12 SSR2 EIF3I RBBP6 CYP1B1 MORF4L2 SLC44A2 ZDHHC4 BSG KCTD16 PTGER3 RMI2 TMEM169 CREB3L1 ABHD8 DDX55 LRRFIP1 RAB38 THBS1 PYCR1 PCNT NDUFB10 NDUFA1 TICAM1 PLCD3 MRNIP TPM1 NOX4 ZC3H8 MROH9 SLC35G2 PHF13 KLC4 BCKDK PNPLA3 SERAC1 RGMB ZGLP1 SHC4 TCF7L1 CTNNA1 HSPA2 NSD3 AKR1C2 SLC25A45 ZNF471 C2orf68 ZNF91 TBC1D17 BDKRB2 JOSD1 HEATR5A GNB4 URB1 RABEPK TBC1D22B TIMP1 ARHGAP28 PLEKHG2 RACK1 TSPYL4 PPP4C OAS3 SFXN5 RHOG TPR JADE1 CCDC142 MTCH1 PGRMC2 ATP8B2 LUZP2 RPL7L1 QRICH2 PTGER4 NYNRIN PKP2 DRC4 ATP1A1 SHROOM3 ARL13B ARID5A ZNF431 FSTL1 SPAG9 SNRPA HELLS ZNF44 RPL8 FUOM SLC7A6 DYNLL2 EPS8L2 FBXO32 RIF1 AP3B2 ARHGAP23 SEC61A1 TRIM38 CYP1A1 S100A16 IGSF9 XRCC2 AR TRPC6 MSRB3 ATXN7L3B CRABP2 LGALSL ADGRA2 TAPBP PER2 NTM DNA2 CLN8 SNX30 PCIF1 SPIRE1 PTBP2 TP53RK SLC9A1 DKK3 MSC CCND1 NHSL2 MXRA8 GPR162 LTAP1 S100A5 TGFB2 PPFIBP2 S100A6 FOXN3 SCN1B PASK DAPK3 ZFPL1 CHIC2 ATP6V0D1 DHRS3 AFAP1 TCEANC2 SLC2A6 DOP1B ADAM20 WNK4 OLFML2B EPAS1 SKP2 ADCY6 TENM4 GHITM ASS1 SLC18B1 TEAD1 BCAR3 ATG13 VCPKMT ST6GALNAC5 DLX2 CTIF MRPL28 IDH3B THBS2 CHRD SLC25A29 IP6K1 UBE2D4 HIKESHI XYLB ADAMTS1 DNAH5 PCNX2 RAB23 POSTN HSPB1 LMLN POFUT2 S1PR2 PIEZO2 PARD6B C12orf75 CALCRL LMOD1 EPHB2 SNX12 BICD1 FIBP CLTB COX7A2L NFYA FADS3 GPAT3 SFSWAP PLEKHO1 EIF3K RASGRP1 EIF4H PRKAG1 MAPK3 ADAMTSL4 WASF2 JAK1 SLC27A1 PRIMPOL SYS1 DAP ZNF793 TAF3 PSMA5 MEST PGM1 TMEM127 KCTD15 SLC6A17 GCNA DEPDC4 CCDC80 OMP LRRC37A3 HDGF ATP5MC3 RPSA2 MGRN1 SLC7A4 CNTN3 RPL24 SRSF8 ZBTB40 P4HB AMFR RHOBTB1 TP53INP2 DPYSL4 AFG2A UPF2 MUC1 CDRT4 ZNF318 CCDC15 GPRC5A GBP2 NREP ACTC1 NMD3 EHD1 POLN SYCP2 SMC6 RASSF7 ZNF100 CIAO2B RARRES1 SLC24A3 ZYX ARF1 ADAMTS5 CARM1 SPRY2 CSMD2 PTPRB RTN3 ORC1 SEMA3F PMM2 UACA MB21D2 ADAMTSL1 RSPO1 GSDMB CEP295 POU5F2 PAPLN CHAF1B PACSIN3 CNST NNMT KLHL24 NUDT6 KIAA1549L DRC8 FLNC ZNF75A DST HSF1 RSPH3 ZFP14 TOMM22 ADAMTS14 ZBED2 PGAM1 NXN FAM110B NIBAN3 C11orf91 PHTF1 SRXN1 YIPF3 QKI TPM4 ABHD11 TEAD3 TUBA1A FPGS MIEN1 ACVR1 SNTB2 TMEM200B TET1 RGL1 ZNF449 ZNF844 CCDC66 ZFP62 RBM12B TCP11L2 JAM2 PSMA7 COMMD1 LCMT1 LRATD2 NOX5 ZNF680 COP1 PKIG GCH1 AP2M1 RPL37A PGR MID1 CEP250 PTK2B FRMD3 CCNDBP1 YIF1A NPTN GNAS DLGAP4 L3MBTL4 DCAF11 ERCC6 TRIM24 TFAP2B ADH1C FADS2 PTGES3L CA9 MSRB1 PKD2 YBX3 SHISAL1 ANGPT1 PXMP4 LDAF1 BRCA1 ANG C2CD5 DSTN EN1 SGK1 ADGRL3 BRD2 TPT1 EREG TNIP1 ARID5B NSMF AFDN KDM5B TAS2R14 PLEKHG4B NEK6 BIVM CAMK2D CCDC107 MARCHF9 MCU RILPL2 SPTLC3 BLVRB ADGRE2 PPIA OGA STAT3 RABGAP1 BAG2 PPARGC1B CACNG4 WDR27 TSPYL2 ARHGEF17 MIF SNED1 LPCAT2 TYW3 SLC16A9 CDK5RAP3 PLXNA4 WDR91 KCND3 GABPB2 FOXO1 UBA52 R3HDM4 B3GALNT1 KIF27 B4GALT1 TENT5B PAPSS2 MMP28 CEP135 EFEMP2 IGFBP3 CDK5RAP2 TMEM64 KIAA0586 KCTD20 NQO1 SPICE1 TMEM14C RARA PDGFRL CAPN1 KLHDC3 SHROOM2 DUSP4 GOLGA8B CTXN1 IFI27 PANK1 ZNF107 UHRF2 VDR IL32 IL12RB1 ZFAND5 PTPN14 CXCL3 KRABD4 PCBD1 VPS28 TAF1 SLC22A15 DXO HPS4 WDFY2 VSIR TRPC4AP YPEL5 SNRPD2 CEMIP PTOV1 KRT81 CLK2 LHFPL6 PSG9 RASSF3 CDC42EP1 ICA1L CALHM5 SUSD2 GNA14 PRDX2 GDPD5 MYL12A NCK2 BHMT2 CLCNKB ZNF559 ODF2L CATSPER2 ZSWIM4 STX12 CDK16 JAM3 GPX4 FAM161A ABCA3 NBPF12 EVC IFRD1 MRPL54 KCNC4 PTK2 E2F7 CYFIP2 ENOX1 ANKRD6 CPNE1 C1orf226 ADM2 PXK MAGED4 PFDN1 EIF3G GID8 PDE7A MGARP CCDC69 SARM1 PLTP VPS37C TGFBR2 TMED3 NBPF9 ZNF607 PIK3CD STAC STX1A CLIC6 SELENOM ATP8A2 IGFBP5 PGBD4 ARMH4 PCBD2 FBXW10B PLCB1 RAB3GAP1 XRCC6 STING1 ZNF589 HSF4 TMEM154 ACTG1 ANKRD13A ASB7 ATG16L2 ZNF789 MICOS13 RNF5 CD99L2 ANKRD33B RCBTB1 PMFBP1 ENTPD7 ZNF540 PCSK9 ARGLU1 NPR3 ATP2A2 KL ZNF426 C5orf46 TGFB1I1 MYO1C CTSH TPGS2 MPLKIP GRK5 IGF2 METTL8 ZNF682 IDH2 MAP2K1 PANX2 CYP26B1 COMMD7 ARPC4 KDELR1 FAM228B ZCCHC4 MYOZ1 H4C6 GPR137C NPIPA1 BRI3BP ACACB MLST8 SEC13 TRAP1 NBPF26 ZNF90 IPO5 MSTN IQCN PIGX ECM1 AP3M2 NUDT14 ZRANB1 PEAR1 ADAM8 STXBP1 CARS2 SOX4 MPZ PTGR1 DDA1 TM7SF2 DPYD MMP3 PDCD6 GOLGA8A EXT1 RHOF DHPS NUAK2 PPP1R3D RAB27B PELI2 LUC7L3 ZSCAN23 KARS1 GPS1 PSMC4 KRTAP2-3 MANBAL PLXNB1 CACNA1G DZIP1 LRRIQ1 OSBPL2 CENPE DLX1 MIF4GD NDRG2 FLOT2 ADGRL4 RRAS TMEM171 CCDC150 IFFO2 ZNF75D PODXL ACTN4 TENM2 NOPCHAP1 GRAMD1C SYNDIG1 JUP GSTA1 LY6K ERCC3 GARIN1A NFXL1 MTERF2 KMT2A CTSO B4GALNT1 SELENON CLEC2D PEF1 ZNF862 ABCB6 ZNF730 AHCY LASP1 NAPA ESM1 RASGRP2 TMC1 TCIM ZNF219 ZNF713 INMT ARNT2 GCAT EYA1 TBCE KLF5 MSANTD2 MOCS3 DNAH1 SLC9A9 TRIM67 ZNF628 ZNF414 FAM111B STEAP2 ZDHHC3 NR4A3 SMYD4 DACT1 LYRM7 TTC27 POLD3 G6PC3 DDB1 MARCHF4 RAB11FIP1 PACS1 HOMER1 SPON2 SLTM LSG1 LIMS2 MBOAT1 ZNF429 ARL4D TMEM192 SNX18 DENND2B CAMK2N1 ZXDB NPHP3 CYP46A1 SDHC SCFD2 CYSTM1 POLG2 TJP2 GXYLT1 PSG2 TES MXRA5 GRIK1 ETNK2 CRTC3 DOCK11 SNN SIDT2 USP49 OTUD3 SUMO3 INSYN2B AGBL5 ACTA2 DRAXIN ZNF594 DVL3 RAB42 TSPO OSBPL6 PRICKLE2 CSPG4 ERN1 LRP2 DPYSL3 THAP4 ZNF714 MPI GOLGA6L9 ZNF708 KIF21A SRRM2 ING4 TIMM23 PRPF38B RELB ZNF780B GPLD1 KCNIP2 CDCA7 PCCB RUSC2 JUN PARK7 KRT17 SERPINE2 ILK ACTR1B LRRCC1 ZNF83 PODN ZNF397 ACYP1 PGM5 FST CENATAC ZNF441 SERP1 BCOR JPH2 NBPF20 COL5A2 DENND2A ZNF485 ACTG2 RETREG3 ASH1L CCDC125 ULBP3 NKTR DAPK1 NDUFS5 GTPBP1 MPHOSPH8 ANXA5 ATP2B4 PHF20 UPK1A UBE2E2 TBX3 CENPC SEH1L KCNMB3 RPL18A AVEN PPIB ZNF570 BAZ1A FAN1 SETDB2 DMXL2 PSG11 NFYB RASA1 NUTM2A NCEH1 CACNB3 C12orf76 CDK5R1 CCDC14 TAS2R1 JUND ZNF718 PTGES2 SLC6A9 PTK7 VSTM2L EXTL2 CLSPN ITGA5 DBNDD1 NDUFS8 NIPAL4 PRDX6 ZBTB18 BLTP3A ADM PROM1 ITIH3 COX5B CEP95 NBPF14 LAMB1 SRA1 CCT6B ZNF675 HERC6 PLPP4 ZBTB5 TUBB3 SLC39A14 PRKAG2 IFI44L AARS1 SLC37A3 HACE1 CCDC81 TCEAL3 ACOT2 NOS1AP MRPS17 ZNF432 SH3RF2 SERINC5 SCUBE3 SZT2 TRNP1 ZNF117 ABCC2 B4GALT6 PLA2G4A RBM3 ZNF467 PIK3C2B TMEM205 ZNF493 ATP8B4 ZNF846 GVQW3 LINS1 COX4I1 PLXND1 SRI SNX17 DLST NACC2 ALKBH7 SNX11 CCDC8 NDRG1 EIF5AL1 PCGF2 ARHGEF2 YWHAE CELSR2 C17orf100 NBPF15 SLC39A9 CAP1 MFAP3L DCTD ETV6 HAPLN3 HTATSF1 ANKDD1B TIMM8A WDR31 JSRP1 ENAH SCAMP4 PTHLH NDUFAF3 TMEM97 ZNF519 IFT54 SLC15A4 RAB3D PIGT EHD2 MTSS2 VASP RNF121 PCF11 DDAH1 ANGPTL2 EPS8L1 FAM227A SECTM1 ADAT1 TMEM183A SH3PXD2B ZNF331 RBM24 TEAD2 DCLRE1C GNG11 GULP1 MMS22L IFITM2 SMAD9 TMEM47 CABLES1 PRSS23 DRP2 USP43 ZNF439 RIC1 GNG2 ARFIP2 SLC8A1 KRIT1 GPATCH2L ELOVL3 DBT ATP5MC2 GOLGA4 MAPKAPK3 ECSIT SLC35H1 SLC1A4 MSH5 TGOLN2 SF3A2 VEPH1 CCN2 ZNF418 RPS23 CEP126 CCDC82 VN1R1 PIK3R2 RNF41 GLCE ZNF814 PEX11G FBLN5 FLNA OSBPL9 MPP7 TARS3 MAP1LC3C TMEM63A TSSK6 SPOP TNFAIP1 MRPL3 STAT5A PDLIM5 MAP3K8 BLID KRT86 CARS1 NT5DC3 C6orf163 PPP2R5B SLK GBP4 FGFRL1 AGO3 MYADM TPST1 PRPSAP1 NBPF11 TGFBR1 MLF2 UCP3 STARD10 CAPRIN2 FSCN1 SRGAP1 ERAP2 SLC35A2 NXPH3 UBFD1 SLAIN2 AAK1 CNNM2 SMARCC1 ARHGAP27 E2F8 WBP2 STIM2 MACROD1 ATM FGFR2 NPW CCDC106 MTMR14 PSD3 AMOTL2 PCOLCE2 ENTPD4 UPF3B KRT80 DIRAS1 ANXA11 NRP1 CNTRL NIN DCTN3 OTUD1 ACTR1A LAMP1 CLMP PALM ZBTB8A ALDH4A1 SPOCK2 ZNF154 CDKL3 CTF1 SSH1 SINHCAF IRF6 GNAI2 MYB KRT14 LMCD1 LIAS VAV3 RPL18 CDC42EP3 RIMBP3 RPL3 CLCN2 UBXN2A FHL3 TPRG1L PTGIR CDYL MYC FNIP2 CDKN1C CEP43 TRAPPC1 RASSF2 BNIP3 CCDC148 VGLL4 CWF19L2 LTB4R SLC25A4 CCDC71L APCDD1L SLC29A4 MELTF PHLDB2 ZSWIM5 KCTD11 SULF1 SLAIN1 SEC31B ITPRID2 NPTX1 ZNF211 RPL38 EEF1A1 CAV2 AHI1 ORMDL2 ARRDC4 ZNF234 GJA5 CCDC18 NPIPB11 SLC9A7 S100A3 DMAC2 TDG SLC20A2 NFS1 ATAD5 CHRNA10 L3MBTL1 ZBTB42 GYS1 AKT2 BLMH A4GALT ALDH1A2 SEMA6B CASKIN2 GFUS ZNF717 ZXDA TFDP2 CLK4 LHX4 ANAPC15 ANO6 BCAS4 ETV5 STAT5B NUTF2 DNASE1 RNF144B ARHGAP11B OXTR RPS18 ALDH5A1 ABCC3 HACD2 DOK3 CFL2 DUSP8 LRRC32 MARVELD1 GALNT11 ESYT2 HIPK2 SFI1 IL7R GMPPA PTX3 ZNF724 BOK NECAP2 HSPB7 HFE CDH11 ZNF43 NFKBID XPNPEP3 SHMT2 MEF2D FBXW8 ZNF440 ZNF721 TBC1D9 PTPRQ CHST6 COPG1 GPRIN2 CNN1 AMZ1 WSB2 TNS1 APBA1 TTLL4 DLC1 JMJD8 AMPH CREB3 INPP5K TUBD1 DHCR7 ARPIN RPL12 TMEM132B C1orf198 VIT KANSL3 GOLPH3 FAM167B CHMP6 TRIM25 UXT TEP1 ACTR2 JHY FBXO48 NOCT PRDM8 IFNE PIGS FAM53C CRIP2 BAG6 RNF10 CAVIN1 FERMT2 DUSP6 HADHA CAPNS1 SWAP70 BAMBI ATP6V1B2 XPNPEP1 FBLIM1 LITAF RFX8 PLAU CEP72 ADRA2A LXN RBM6 SAMM50 HECTD4 CCDC34 STC2 MAST2 SNU13 COL13A1 RNPEPL1 GALNT6 C9orf72 RBM5 CHAF1A GBE1 ITGAV PRKCA SLC1A2 DDX39B GLUL DEPDC5 ALDH3A2 ADD1 CDK18 CAVIN2 RPS16 RARB RAF1 KLHL27 DNAJB4 TCHP UXS1 FAHD2B ALPK1 HTRA1 PEX39 GAB2 GNB2 MTHFSD GDF11 ARF3 EFR3B MTBP IFNAR1 OTUB1 ATP10A PIR TSPAN2 GLS STC1 ANTXR2 GXYLT2 MGAM MAP3K7CL STK11IP MAN1A1 COXFA4L2 FRMPD3 DSE F2RL2 GARIN1B GOLGA8N PEX10 KIAA1549 TGM1 MRPL44 MARCKSL1 ZNF135 MGST3 PAM16 TCEAL7 LGALS1 TYW5 ICAM1 SHKBP1 ANKMY1 CAPN3 SLCO4A1 SRPX2 BDNF RHOC PDE1C NRP2 TMTC2 ZNF891 DCUN1D3 ANXA2 REC8 SNTA1 GGT5 ADAMTS9 MPPE1 PPP1R13L RAD23B PSG5 TBC1D25 MYLK DCBLD1 ARHGEF10 PAWR TRPV1 MUS81 ACOT13 AKT3 C3orf62 HRH1 ATP5F1B ZCCHC2 SP6 SLC35F6 NT5C3B FAT3 CLK1 CLDN15 RAB4A NUDT13 ACTN1 ALDH18A1 LIX1L PCDHGC5 EXOSC2 DHCR24 PVR TXNDC11 FOXK1 ZNF26 LSM1 ZMIZ2 FGF1 CCDC134 NR4A1 RAB32 MMADHC ENC1 ZNF610 HAUS3 TMEM170B PARVA AQP1 NBPF8 NFKBIA NOXRED1 GAS1 TPD52L1 ZKSCAN2 TNFRSF21 TUBB2A ID1 COX8A BMPR1B FSIP1 BDP1 POLR2J3 MRTFA SIAH2 KLHL38 NEK7 C17orf75 CNTN1 EIF5A CFAP96 AADAT RHOJ ADAMTS7 MAMDC2 SLC16A6 WDTC1 IMMP1L IRF2BP2 COL6A3 LAMA3 KCNS2 EDIL3 SYNJ1 TLR5 ZSCAN20 PAQR4 RPL36 MYRIP VCL SLC20A1 KCNAB2 TGIF2 ZFC3H1 NIPSNAP1 MOK CNNM3 PCDH10 NECAB2 ETV4 ESYT1 ZNF442 CYTH3 RTN2 CASP8AP2 JMJD7 RELL2 FTCD ANKRD26 DEPP1 CEP152 JADE2 TMEM79 ELN KNOP1 PPP2R1A PTPN13 CHST2 NR1H2 UBXN6 KRT7 MACF1 TLL1 KCNJ8 MRM1 HECW2 THSD7B EFHD1 MSN BHLHA15 ZNF383 STX10 PJVK AREL1 MAPKAPK2 TRAF4 TAS2R30 ATXN1L ZNF700 FLVCR1 NENF VIM KRABD5 ZMAT1 FASTKD1 GCLM CDIP1 RTL5 MT1F RNF34 RPL4 USP4 BAIAP2L1 ACOT1 CPLANE1 AKR1C1 CSNK1A1 PRNP RRAGA ZNF69 PCDH1 NAA60 DRC9 NR1D1 DYNLT1 CEP78 UBE2V1 NALCN SDC2 ZNF738 C1QTNF1 BTBD3 DBN1 SH2B3 LRRC41 TMED4 EXOG TET3 MYL6 ZNF808 AMBRA1 C19orf44 CCDC93 R3HCC1L PIK3R3 YIPF2 ABCC5 SLC25A37 RPL35A NDUFC1 GNB3 RCBTB2 LBH MCM6 ERCC2 RNF185 VLDLR RPS5 NSD1 C4orf33 SMG1 TCOF1 RFFL CTSL ZNF30 PM20D2 TSC1 TMSB4X GSR VTN C1QBP SCCPDH SPARC DAG1 TRAF5 RPS7 BCL6 VCAM1 TSPAN18 ETV1 DNAJC24 ADRA1B PAXIP1 DPY19L4 SLCO3A1 KDELR3 BCL2L13 PSG1 SYNPO2 ATAD2 STK17B HMGA1 SEC11A CEP170 PLS3 GLMP LRRC59 SLC30A1 DNASE1L2 PALLD MAP4K4 ARHGAP17 ARHGAP1 NPIPB4 DNMBP RAB40A TBX19 COLQ EXO1 CBX2 ACSS1 ZNF483 THEMIS2 EPHA4 MFSD8 PPM1K PCBP4 EIF3D COPZ1 C18orf54 RBL1 RFNG EPGN WFS1 LDB3 RNF216 AKR1B10 GPR176 PRDM15 GDF5 FH TAF1A HIGD2A HERPUD2 STX5 COMTD1 LRRC20 COL24A1 BOD1L1 KRABD2 RPS6KB2 TINF2 ERGIC3 FSTL3 FBXO7 GFPT1 GFRA1 IFITM3 ARF5 RAD51D SPRY4 FKBP9 GPR52 RPL27A NLRP1 LACC1 CCT3 EXTL3 MOCS1 MAGED2 NUDT3 TRAF7 FMN1 IMPDH2 NAPB UBL4B RXYLT1 RIMS4 TOP1 SYT16 HAX1 SMIM12 RNF187 TARBP1 EEF1B2 TAF8 PDIA5 PKP4 NMNAT1 TRAM1 FAM114A1 TAGLN2 CITED2 DPYSL2 PHAX BAZ1B MYL9 GORASP1 RPL19 C1QTNF4 RGS5 CTDSP2 PGK1 CCDC3 BTF3 ELOVL6 MARCKS VGLL3 BMP1 SMAD3 STEAP1 SSH3 ZNF518A SPOCD1 NPIPB5 TIGAR COLEC12 SCAMP2 PTPRN RDH10 STRIP2 ZNF692 SERPINH1 CCDC57 GJA1 CSRP1 SHC3 USP2 PSD2 SYNGR2 SMIM1 LARP6 RPLP0 FEM1B EEF2 ALDH9A1 IQCC PRKD1 TRIM52 DAD1 CLEC3B CEP128 CD151 FABP3 SREK1 IFT20 UBXN1 SOD2 AIMP2 ALDH1B1 IRAK2 TBC1D12 ZBTB25 ARRDC3 MKRN2 PAG1 CRIM1 ATXN7L1 ARHGAP20 ACTR3 ANKRD36C ZNF226 SLC29A2 ACOT9 MAFF PCYOX1L TRIM32 PLAAT3 PANX1 TRIM45 ZNF577 COPS6 MCAM HSPA4L TRMT13 KLHL33 ANXA6 TNS3 SLC2A4 NEDD4L RPLP2 SAMD4A AGAP9 TRIM66 HDAC8 COPE TOX LCAT DFFA PXDC1 HCFC1R1 LRP8 RRAD UBAP1L EMC6 ZNF337 PSME1 CDADC1 VAMP1 NRXN3 ZNF10 ZNF829 TMEM170A METTL5 KRTCAP2 FTH1 CA12 PCYT1B RPL23A MMRN2 SREBF1 ARHGAP33 TOM1 ANKS6 CCR7 PRR16 GRAMD1B DUSP1 NHSL3 GABRE PALMD ABCG2 CMTM8 LRRC57 RCAN1 PRMT1 MTHFD1L STARD9 SND1 DPY19L2 OXR1 GLI3 MAP1LC3A QTRT2 BBS5 SLC22A4 NUDT16 FRA10AC1 PDE5A CYB561 LRP5 TTC21B YIF1B PCDHGC3 APOL2 WDHD1 ATP9A DIPK1A TAP1 DBNDD2 MEX3C PDLIM2 TINAGL1 TRIM56 NFKBIZ ATXN1 UBAC2 LDLR ZNF221 KANTR IGFBP6 CCNE2 SLC23A2 STK38 EFCAB11 TRAPPC6A SERGEF CEP120 RIMS3 BTBD8 IDH3G RHOA AGAP4 CDC14A PANK2 MATR3 SLX4 RTTN SPINT2 CYP20A1 CTNNAL1 AARSD1 KCTD10 CDS2 HIBADH GNB1 RTF2 RSU1 COPA KRT18 UGDH PSMC3IP ARMC9 RUNX2 ATXN10 NSRP1 CKB NDUFS4 FNBP4 MAF1 GYPC MCM3 ZNF626 OLR1 DERL1 PSMF1 ASPH DRAM1 HMGN3 HES1 AKAP9 ELMOD3 TSKU NBPF10 PHLDA1 NUAK1 METTL26 CORO1C ZDHHC11 S100A4 CREG1 FAM78A GLRX LIF ZNF587 PCDH18 ENDOD1 PFN1 FLOT1 LAMP5 MXRA7 SLF1 LAYN KRTAP1-5 MINPP1 PGD AAR2 C5orf34 ERI3 ZNF138 IGSF23 KCTD12 INTS6 ZNF622 ZFP30 WDR13 PTPA ZNF736 RASL12 PNRC1 DUSP16 SYNE2 FILIP1L OSR2 SLC7A14 LPAR2 MLH3 NCKAP5L ITGA6 ARID4B MYO18A CCNI CYB5R3 PDLIM7 ZFAND3 ACTMAP PTGIS CEP350 HOGA1 VDAC2 RGS7BP SUGCT PPP1R12B SERPINE1 FBN2 PPP1R3B DPF3 CROT DDX1 RNF167 SLC15A3 VAMP5 MYH11 ORC6 NBAS CLGN CARD8 NLRP10 CSDC2 RSKR PRDM11 WARS1 FOXRED2 NMNAT2 DMPK TIMP2 EIF2AK2 PSMB6 C19orf18 PPIG SLC25A34 ST3GAL3 FAM124A ACTB TPM2 TLN1 FCRLA BCL9L SERPINI1 B4GALT2 SELENOW CPEB1 LEPR SLC17A5 MRPS7 LTO1 FBXL22 FMO1 HSPH1 GET3 HMGA2 HACD1 PARD6A L2HGDH RND3 WFDC1 WDR76 DNHD1 JMJD7-PLA2G4B SLC37A2 FHL1 ANKRD29 TUBB2B STX11 SPRED3 NAPEPLD ASXL1 PER1 COX7A1 RPL5 FAHD2A UCP2 PRPS1 MARCHF5 FSD1L WDR18 CPXM2 ZGRF1 DCTN2 LRIG3 GYG1 GON4L TBCC PSMB1 NASP OBSL1 MAML3 SETD4 SCD ARSJ NGF GNRH1 PPL COBLL1 LPCAT4 MDM4 PDHB TOP3A MMP2 IPMK DUSP14 TBX4 INPP5J IRAG1 PIWIL4 PPME1 PTP4A3 ZNF841 SAT1 MYOCD TXNL4A UQCRFS1 MCM4 DCLK2 ZNF506 TNRC6C KLHDC7B LATS2 HPX LRRC42 TAS2R5 NCOR2 TBC1D8 STYK1 PDZD11 SMIM14 PKP1 RNF150 TMEM131 PAXBP1 GLIPR2 UBALD1 NF2 CCDC191 CD9 SLC50A1 FLNB AHRR SPPL3 CSRNP1 PHPT1 SRF PLSCR1 RPS3 PHIP FRAS1 EIF4EBP1 EDF1 RRAS2 ANXA3 PLAGL1 FOSL1 WNK1 PPP1R15B GEN1 TP53 FANCL DNAJC30 SRC RPS15 MYH9 FBXL2 PI4KA MOSPD3 PDGFRB MBNL2 DNPEP YLPM1 DCLK1 ZNF273 DNAJA4 RER1 SMIM29 CS RAB35 TUFT1 CACHD1 EIF3F PABPC1L TIPIN MARCHF8 TMEM217 NECTIN2 PCDH7 LAMC2 SMIM7 SHISA2 RNF181 ZDHHC2 SERPINB7 ARL2 HSPA12A CTNNB1 CFAP53 BPTF UBE2R2 LOX MRPL11 HNRNPL PAMR1 EPHA5 SDCCAG8 ALG6 WDR1 PARD6G LRIG2 PREX2 SOCS2 CACNA1H CEP290 ARHGAP44 FLT1 NOTCH3 JAK2 TYMP CIMAP1B MMD RASGRP3 DAB2IP ANKRD36B CYFIP1 SORBS3 TOP6BL PHB2 INPP5A GRAMD2B GLIS3 FAM89A UQCRC1 BCAM RTL3 ZNF417 ELFN1 ZNF45 THBS3 MYO1E DGUOK ZNF410 LANCL2 TLR6 HDAC3 ERMP1 CSRP2 NPRL3 TTPAL POU2F2 IMPDH1 PDLIM3 ARPC5 HERPUD1 STXBP2 FBXL16 NEDD9 PIP5K1A TGFB1 JAG1 ZNF611 MTARC1 SIGIRR ANKRD36 IFI44 CDK2AP1 CFAP44 HSP90AA1 MEF2B ZNF66 LHPP NANS CNN3 CDH3 HDAC5 ADGRD1 INHBA FHL2 FMO3 SYTL5 ANPEP CCNB1IP1 MAB21L1 SHQ1 DMTF1 CCNA1 TRRAP CDH2 CDK7 MED8 ABLIM1 PRICKLE1 RGN UBE2D2 SCPEP1 UQCRH AMPD3 DUSP3 EIF4B FOSL2 ATP5F1A SVIL ZNF704 NXF1 TOMM34 RWDD2A BTBD2 SPATA33 MRAS PPP1R14A FAM220A SANBR PTPRR UBA1 PTPRH VPS52 NBPF19 PRXL2C GPI ZNF595 NOTCH2 NOM1 XBP1 ROR2 CEBPA ENPP1 ENOSF1 PEBP1 STK25 PDHA1 ITGB8 LY6G5B TIPARP IGBP1 MBP PDLIM4 EIF2D DAAM2 UBTD1 ZNF514 RBM15B VPS72 CNN2 PTRHD1 ATP2A1 PYROXD2 PIM1 AKAP13 PLAUR NSMCE3 CISD1 NUCLEOLIN GBP1 ZBTB22 TRIB1 ABHD18 ANK1 PLEK2 SLC25A30 CXCL8 ABHD3 CC2D2A ZNF852

Column: mmc2.xlsx-Sheet_5_72-h_exposure_to_Euro6-Unnamed_0
Genes (377): P4HB ITGA8 FAM174B SERPINF1 KCNJ2 VPS72 AK5 EBF3 VMO1 GTF2H5 DOCK4 UNC13A BRINP1 RASL11A TUBB2B CD14 SEPTIN8 CSF3R PDGFD PDE7B SPRY2 ACTC1 TRIB2 FNDC1 PFDN2 SYNGR1 SEC61G GPR37 SEMA3D HSPG2 TMT1A ARPC1A ACSL5 SUSD2 DUSP6 DOCK8 CCDC124 PLAAT4 PARK7 GBP4 BPGM RNF10 P4HA2 PITPNC1 ITGB4 CCN4 SOCS1 TBX3 C14orf132 SERPING1 PRXL2A OXSR1 GPX3 GGT5 CRISPLD1 CLDN11 RNF144B TPM3 PDLIM7 POLM SELENOW PECAM1 PSMA6 PDGFRB APOD ACTA2 TBX2 CDK7 MAN1A1 RARRES2 VLDLR GLT8D2 VWA5A CCDC33 CERS4 SFRP1 TBC1D4 ARPC5 TBC1D8 SEL1L3 MDFIC TUBB2A TTC34 CFB PDP2 SLC7A14 DIRAS3 SLC39A1 CYP27C1 PSMC3 ZNF43 DRG1 MAPRE1 CTSH ABLIM3 C4B PLXNA4 GASK1B STEAP4 ITPRID2 TRAF5 ERMP1 ACKR3 EFNB3 MAP4 TSPAN2 BMP4 MTUS1 CBX1 PHYHD1 NDEL1 MYO18B SMS DAZAP1 AHNAK2 MPZ MAF PMEL MAML3 CPT1C SRP68 MILR1 C4A PLEKHA6 C1R HNRNPA2B1 MAP3K7CL LMCD1 DBN1 GPM6B ABCA6 GAS7 PRPS1 CDKN1A PRAG1 PDIA6 NOMO1 DDA1 PDHA1 SYNE2 DNAH7 LIMS2 PCCB PPFIBP2 MTSS1 SOX8 C10orf105 STC1 PRICKLE1 S1PR3 COL16A1 PTS ARRB1 MYD88 SCARA5 CA11 ATP8B4 SHISA2 ZNF541 RIMS1 DPF3 CCR7 FGF18 ATP5PD ZNF595 TPM1 PDGFRA RNF130 METTL24 UBE2E2 NGF LSM1 PDAP1 MYO5B SLCO4A1 GLUL FOXQ1 SUMO3 MAPRE2 SEMA4B SIX4 CTPS1 SLC8A1 ETV1 DCLK2 ODC1 IFITM3 PKP4 ELN ZCCHC24 TSPAN11 TNK1 LEPR C2 CPM RHOC MRGPRF LGR4 TPBG CHST1 PHPT1 BCL3 ELP1 C1RL ADAM22 NAA10 SLC44A1 RHOA LARS1 FMO1 STC2 CARS2 INHBA SEMA4C TBX4 CRIP2 CMAS RNF144A SLC6A6 GPR132 AHSA1 PSMB6 TLN1 PDLIM1 CPXM1 ARRDC3 ISLR COPS5 ABCA8 IL1RAP GFRA1 PRRX1 TIMM17A DCN STOM AOPEP CCDC81 PTGES RILPL2 SLC37A1 SERPINB9 IL1R1 IRF1 CADPS2 DYSF AKAP3 SOCS3 CMTM8 TESK2 ZNF564 FMO2 RAB6B SHOX2 CLTCL1 SARDH PYCR1 INMT MEAK7 TUFT1 ARHGEF26 ZNF483 IFITM2 RIPOR3 WLS CDV3 MINDY4 SPTBN1 SPRY1 CARHSP1 PLSCR4 IFT20 FMOD STRA6 COPZ2 HSPA5 ABHD17C MROH9 PSMB7 RARRES1 SYT12 ANXA2 PRRG4 ASCC2 FLNA CSGALNACT1 BCAM A2M SLC43A1 SEMA6C YBX1 PCLO STK17B PSMC2 SIX1 RTCA HRCT1 SMYD2 EZR NPR3 SLC25A14 PAPPA2 PC FBN1 NHLRC4 TGFBR3 DAB1 PFN1 FBLN1 PLEKHA4 FZD5 SHC3 ANAPC15 WDR1 EGR3 CLU SEC61B NREP ADAM19 DYNC1I1 CDH2 TPM4 BDKRB2 PER3 DIO2 TMTC2 CIDEB TNFSF10 TXN SLC40A1 PTPRG EIF5A NME1 RAB3IL1 C3 DTD1 MTHFD1L SLC5A3 HCCS PDE10A A4GALT ANK2 MANSC1 SMARCE1 SAMHD1 GLIPR2 GNAO1 MATN3 SLC22A4 ZNF100 RAB3GAP1 ENPEP TMEM204 ADRA2A BLVRA POSTN ENC1 LASP1 ACTR2 ZFP36 ABCA7 PDGFRL SLC16A11 BOC SERPINB6 DGKI FAM20A DSP PHLDA1 NFASC SELENOP DNAJB6 CCL11 PTPRN2 PSMC5 COX7A2 SFTPB KLRG1

Column: mmc2.xlsx-Sheet_5_72-h_exposure_to_Euro6-symbol
Genes (381): DYSF ACTC1 DBN1 PITPNC1 ELN P4HA2 ABCA7 PLEKHA4 RNF130 CDKN1A CCDC81 CMAS NOMO2 POSTN ADRA2A MRGPRF OXSR1 CBX1 AOPEP ACKR3 RHOA VLDLR DDA1 A2M MAN1A1 SEMA4B FMO2 TUFT1 LSM1 MYD88 TBX2 SEMA3D PYCR1 ENPEP LIMS2 SLC7A14 PFDN2 MAF GLUL CPT1C PSMB7 GTF2H5 SMYD2 PHYHD1 SLC5A3 DAZAP1 SARDH CCN4 SFRP1 MATN3 PC APOD DIRAS3 SHOX2 TXN PSMA6 IFT20 BLVRA ANAPC15 C4A SELENOW PSMC3 FAM20A CRISPLD1 MT-ND4L TRIB2 MT-ND2 DSP ZNF483 SLC39A1 GASK1B ARRDC3 ISLR ABLIM3 DPF3 COPZ2 NOMO1 TMTC2 PHPT1 ANK2 MTSS1 DIO2 RNF10 DAB1 GPR37 SERPINB6 TLN1 TNFSF10 GPX3 ZNF541 UBE2E2 SHC3 NHLRC4 FGF18 PDGFD GGT5 PECAM1 SEMA6C ARPC5 LARS1 RIMS1 CTPS1 CLDN11 SPRY2 PTGES SLC6A6 TIMM17A TTC34 BMP4 LGR4 MTHFD1L SLC8A1 GFRA1 DNAH7 BCL3 EFNB3 STC1 CHST1 RNF144B ACSL5 TPM1 SYT12 FBLN1 ACTR2 UNC13A PRICKLE1 CCL11 TUBB2B TSPAN11 PDHA1 DUSP6 EBF3 SERPINB9 FAM174B SEMA4C IRF1 MAPRE1 FZD5 ASCC2 GLIPR2 COL16A1 NREP DCN CMTM8 SLC44A1 STC2 PKP4 BRINP1 SOCS1 CPM C10orf105 STRA6 SOX8 PDLIM7 BOC TPM3 SIX1 FLNA PDGFRA RAB6B ZNF100 ATP5PD SERPINF1 STK17B VWA5A MYO18B PLXNA4 NDEL1 ERMP1 RIPOR3 NFASC CDH2 PSMC5 PRPS1 SYNE2 MTUS1 POLM IFITM2 SAMHD1 ITPRID2 FBN1 VPS72 TPM4 RARRES2 SLC22A4 GBP4 SRP68 METTL24 PTPRG CSGALNACT1 SHISA2 PCCB CCR7 ARHGEF26 DGKI PFN1 PTS BCAM DRG1 GPM6B PMEL C14orf132 SLC37A1 MAML3 LASP1 FMOD PSMB6 WLS KLRG1 MINDY4 SEL1L3 TNK1 ACTA2 PRRX1 RTCA S1PR3 CLTCL1 MILR1 RASL11A MPZ PCLO CDV3 RHOC SFTPB MAPRE2 MDFIC ADAM22 AKAP3 HRCT1 C4B C1R ABCA6 ADAM19 ETV1 INHBA ZFP36 PRRG4 SMARCE1 MYO5B AK5 CD14 TBC1D8 CARS2 SUSD2 ABCA8 WDR1 MT-ND1 CCDC124 IFITM3 ZCCHC24 NAA10 SLC40A1 AHSA1 KCNJ2 C2 ARRB1 ELP1 NGF SEC61B ZNF564 MANSC1 EZR EGR3 HSPA5 TMT1A YBX1 CIDEB SEPTIN8 DOCK4 FNDC1 NME1 GAS7 TRAF5 FMO1 TBX3 TSPAN2 PDAP1 DNAJB6 TBC1D4 INMT CADPS2 PDLIM1 RAB3IL1 PLEKHA6 SYNGR1 ITGA8 A4GALT C3 SCARA5 BPGM COPS5 PARK7 C1RL CERS4 PDGFRL CPXM1 MAP3K7CL PLSCR4 ABHD17C SUMO3 SERPING1 HSPG2 SLC25A14 PHLDA1 SMS SELENOP TMEM204 PER3 SIX4 SLC43A1 ARPC1A SLC16A11 LEPR SEC61G ODC1 TBX4 ITGB4 GLT8D2 PRXL2A STOM IL1RAP ANXA2 PDE7B ATP8B4 AHNAK2 PLAAT4 CLU RARRES1 RNF144A RILPL2 P4HB DOCK8 VMO1 SPRY1 DTD1 LMCD1 EIF5A MROH9 PTPRN2 CSF3R ZNF43 IL1R1 PDE10A DCLK2 COX7A2 TESK2 BDKRB2 PDIA6 SOCS3 CTSH CA11 CRIP2 CARHSP1 TPBG TGFBR3 PDP2 DYNC1I1 PDGFRB CFB PPFIBP2 STEAP4 RAB3GAP1 GNAO1 SPTBN1 PRAG1 TUBB2A CYP27C1 NPR3 ZNF595 FOXQ1 CDK7 HCCS SLCO4A1 PSMC2 HNRNPA2B1 MAP4 CCDC33 PAPPA2 GPR132 ENC1 MEAK7
